Paper: PMC6116403
Gene lists read by software from the paper's tables and supplementary files (Rummagene). Names were converted to human gene symbols, whatever the organism studied; row order is not kept.

Column: OMCL2018-8251961.nxml--Gene_name
Caption: (Thermo Fisher Scientific Inc., USA). The primers used for PCR amplification are listed in **Table 1**  The list of primers used in the studyRPL37nNOSiNOSeNOSbNOSCATSOD1SOD2SOD3
Genes (7): SOD1 SOD2 RPL37 SOD3 NOS1 CAT NOS3
